Gene lists read by software from the paper's tables and supplementary files (Rummagene). Names were converted to human gene symbols, whatever the organism studied; row order is not kept.

Genes (9): CD14 CD34 CDH5 KDR MCAM PECAM1 PROM1 PTPRC THY1
Column: 418_2021_Article_2007.nxml--Marker
Caption: negative for the monocyte/macrophage marker CD14, for CD45, and for the stem cells marker CD1**3**  Percentage of cells positive for indicated surface markers as determined by flow cytometry analysisCD14CD45CD90CD133CD34CD31CD144CD146CD309

Paper: PMC8550006
